Paper: PMC9117138
Gene lists read by software from the paper's tables and supplementary files (Rummagene). Names were converted to human gene symbols, whatever the organism studied; row order is not kept.

Column: 41586_2022_4712_MOESM6_ESM.csv--hgnc_symbol
Caption: of these fathers carry rare homozygous non-synonymous variants in known DNA-repair genes (Supplementary Table **4**)  Supplementary Table 4
Genes (183): PNKP DMC1 RFC3 XAB2 XRCC4 CHEK2 RPA3 NHEJ1 RAD51C ERCC1 MNAT1 CHEK1 XRCC2 FAN1 FEN1 BRCA2 GTF2H3 POLE FAAP20 XRCC1 MUS81 UBE2B TREX1 ATM SLX1A H2AX NEIL2 MSH4 TDP2 SPO11 POLH XRCC6 RNF8 WRN RAD18 PARP3 RAD9A RECQL POLL RFC4 BLM RPA1 MDC1 SLX4 HELQ HUS1 FANCE NABP2 MGMT RAD51D XRCC3 LIG4 POLB POLI MUTYH RFC1 RNF4 ERCC5 UBE2A HLTF CCNH LIG1 RFC5 PRPF19 PARP1 MAD2L2 MMS19 ENDOV FANCL RAD51B RPA4 DCLRE1A APTX MSH3 CDK7 FANCB RAD1 SHPRH TDP1 GEN1 RAD54L RAD23A NUDT1 UVSSA NBN POLM ALKBH2 POLK RFC2 ATRIP UBE2N ERCC3 FANCC RDM1 RAD23B FANCM MSH6 DUT UBE2V2 TP53BP1 XRCC5 TREX2 RNF168 EME1 XPA GTF2H5 DCLRE1C FAAP24 TP53 EME2 MSH2 UNG MSH5 PMS1 APEX1 PRKDC EXO1 RAD54B NEIL1 FANCG CLK2 TDG FANCD2 PARP2 OGG1 FANCI NTHL1 RBBP8 BRCA1 RAD17 RAD50 APEX2 RECQL4 MLH3 REV3L POLG CETN2 DDB2 SETMAR MPG POLN MLH1 BARD1 SLX1B RECQL5 RRM2B SPRTN GTF2H4 MPLKIP PER1 GTF2H2 DDB1 RAD51 BRIP1 FANCF XPC PMS2 ATR ERCC2 BAP1 POLQ GTF2H1 ERCC8 NEIL3 ALKBH3 SMUG1 RIF1 RPA2 ERCC6 REV1 ERCC4 PALB2 MBD4 CHAF1A FANCA DCLRE1B RAD52 TOPBP1 POLD1 MRE11 LIG3 APLF PCNA
